Paper: PMC12140823
Gene lists read by software from the paper's tables and supplementary files (Rummagene). Names were converted to human gene symbols, whatever the organism studied; row order is not kept.

Column: DRP2025-5545886.nxml-Table_1-Gene_symbol
Genes (7): CHIT1 CSF1R FASN FGA HAVCR1 MMP9 SERPINE1

Column: DRP2025-5545886.nxml-Table_2-Gene_symbol
Genes (5): CD44 CD68 CHIT1 COL5A1 COL6A3

Column: 5545886.f2.xls-Supplemental_Table_2_Probe_Anno-Unnamed_2
Genes (786): ABCA1 ABCB11 ACAA2 ACACA ACACB ACAD9 ACOX2 ACSL4 ACSM3 ACTA2 ACTR1A ACVRL1 ADA2 ADAM17 ADAM9 ADCY7 ADH1B ADH1C ADH4 ADH6 ADIPOQ ADIPOR1 ADPGK AIM2 AKR1B10 AKT1 ALAD ALDH3A2 ALDH7A1 ALDH9A1 ALDOB AMOTL1 AMOTL2 ANAPC1 ANAPC10 ANAPC7 ANGPTL4 AP1G1 AP1S1 AP2S1 APC APCS APLP2 APOA1 APOA2 APOA4 APOB APOBEC3A APOC2 APOC3 APOH APP AQP8 ARG1 ARHGAP35 ARHGEF2 ARHGEF6 ARMH3 ARRB1 ATF4 ATF7IP ATG101 ATG2B ATOX1 ATP6V1E1 ATP6V1F ATP6V1G2 ATP7A AXL BANF1 BAX BCAP31 BCL2 BCL2L1 BIRC3 BLK BMP10 BPI BRAF BRPF3 BST2 C1S C3 C3AR1 C4BPA C5 C6 C8A C8B C9 CALM1 CAPN5 CARD9 CASP12 CASP3 CASP4 CASP6 CASP7 CASP8 CAT CBL CCL13 CCL19 CCL2 CCL4 CCL8 CCN2 CCNA2 CCR1 CCR2 CCR4 CCR7 CCS CD14 CD163 CD180 CD19 CD209 CD244 CD34 CD36 CD3D CD3E CD3G CD4 CD44 CD6 CD68 CD84 CD86 CD8A CD8B CDH2 CDH5 CDK4 CDKN1A CDKN2C CDON CEACAM3 CEBPA CETP CFH CFHR1 CFHR4 CFHR5 CFI CFLAR CFTR CHI3L1 CHIT1 CHMP4B CHUK CIITA CKAP4 CNOT10 COL10A1 COL14A1 COL16A1 COL1A1 COL1A2 COL3A1 COL4A1 COL4A2 COL5A1 COL5A3 COL6A3 COL6A5 COL7A1 COX4I2 COX6A1 COX6B1 COX7B COX7C CPA3 CPB2 CPN1 CPT1A CR1 CREB1 CREB3 CREBBP CRK CRKL CRP CSF1R CSF3R CSNK1A1 CSNK1D CSNK1E CSNK1G3 CSNK2A1 CSNK2B CTBP2 CTNNB1 CTNND1 CTSB CTSD CTSL CTSW CUL1 CUL3 CXCL10 CXCL11 CXCL12 CXCL16 CXCL2 CXCL8 CXCL9 CXCR1 CXCR3 CXCR4 CXCR6 CYBB CYCS CYFIP1 CYP1A1 CYP1A2 CYP27A1 CYP2C19 CYP2C8 CYP2C9 CYP2E1 CYP2J2 CYP7A1 CYP8B1 DAPK1 DAXX DDIT3 DDR2 DEPDC5 DERL1 DERL2 DIAPH1 DLL1 DLL4 DOCK1 DOCK2 DUSP7 DUSP8 DYNLL1 E2F4 EEF2K EGFR EGR1 EHMT1 ELN ELOVL6 EOMES EP300 EP400 EPAS1 EPHX2 ERC1 ERN1 ERO1A ERP29 F11R F5 F8 FABP4 FABP5 FADD FAP FAS FASN FBP1 FCAR FCER1A FCER1G FCRL2 FGA FGB FGD2 FGF19 FGF2 FGF21 FGG FGL2 FLI1 FLNB FLT1 FLT4 FMO1 FN1 FNIP2 FOXP3 FPR1 FRS2 FST FURIN FUT7 FZD2 FZD5 GAB1 GAS1 GATA3 GBP4 GBP5 GCNT1 GLI1 GLI2 GLI3 GLP1R GNB4 GNG2 GNLY GNPTAB GOT2 GPC4 GPR65 GPX2 GPX3 GRB10 GREM1 GSK3B GUSB GZMA GZMB GZMH HADH HADHA HAVCR1 HCAR2 HCFC1 HCK HDAC4 HDC HIF1A HIF3A HIKESHI HKDC1 HLA-A HLA-B HLA-DPA1 HLA-DQA1 HLA-DQA2 HLA-DRA HLA-E HLA-F HLA-G HMGCS2 HMOX1 HSBP1 HSD11B1 HSD17B4 HSP90AA1 HSP90AB1 HSPG2 HTRA2 HVCN1 ICAM1 ICOS IDO1 IFI27 IFI35 IFI6 IFNG IFNGR1 IGF1 IGF1R IGFBP5 IHH IKBKB IL10 IL10RA IL11 IL12RB2 IL13 IL17A IL18R1 IL1B IL1R1 IL1RAP IL20RB IL21R IL26 IL27 IL2RA IL2RB IL33 IL4 IL6 IL6ST ILK INPP5D INSR IQGAP1 IRAK3 IRF1 IRF3 IRF4 IRF8 IRS1 ISG15 ISG20 ITCH ITGA1 ITGA4 ITGA5 ITGA9 ITGB1 ITGB3 ITPR2 IVL JAG1 JAG2 JAK1 JAK2 JAK3 JMJD4 JUN KANSL1 KAT6A KDM2A KDM3B KDM5D KDR KIF3A KIR2DL3 KLF5 KLKB1 KLRB1 KLRD1 KLRK1 KMT2D KNG1 KRAS LAG3 LAMA3 LAMC1 LAMTOR2 LAMTOR4 LATS1 LATS2 LDLRAP1 LEP LEPR LGALS3 LGALS9C LGMN LILRB2 LIPA LIPC LIPG LOX LOXL1 LOXL2 LOXL4 LPA LPAR5 LPCAT1 LPL LRP1 LRP2 LRP6 LRRC32 LTA LTB LYN MAF MAML1 MAML2 MAML3 MAP1LC3A MAP2K1 MAP3K1 MAPK1 MAPK10 MAPK11 MAPK8 MAPK9 MARCO MASP1 MBTPS2 MC5R MECP2 MEF2A MEFV MET MFAP3 MKI67 MLXIPL MMP1 MMP10 MMP11 MMP12 MMP13 MMP14 MMP16 MMP2 MMP3 MMP7 MMP8 MMP9 MMRN1 MMUT MOB1B MS4A1 MS4A2 MS4A4A MTMR14 MTMR4 MTOR MUC5B MYD88 MYL2 MYLK NCAM1 NCEH1 NCF1 NCF4 NCK2 NCKAP1L NCOA2 NCOR2 NCR1 NCSTN NDUFA1 NDUFB5 NDUFB6 NDUFB8 NDUFC1 NDUFS3 NDUFS5 NEDD8 NF1 NFAM1 NFKB1 NID1 NID2 NKG7 NLRC4 NLRP3 NOL7 NOS1 NOS3 NOTCH1 NOTCH2 NOTCH3 NOTCH4 NPC1 NPHP4 NR1H2 NR1H3 NR1H4 NRIP3 NRP2 NUBP1 NUMB OAS1 OASL OCLN OGT OSBPL5 OSM P2RY13 P3H3 P4HB PANX1 PARP1 PARP4 PC PCCB PCK1 PDE2A PDE3B PDGFB PDGFRB PDHA1 PECAM1 PELI1 PELI2 PGK1 PGM1 PHLPP1 PHYKPL PIDD1 PIK3C3 PIK3CA PIK3CB PIK3R4 PIK3R5 PKHD1 PLCB2 PLCB3 PLCG1 PLCG2 PLG PLIN4 PLPP4 PLTP PNOC PNPLA3 POSTN PPARA PPARD PPARG PPARGC1A PPIA PPM1A PPP2CA PRAP1 PRDX1 PRDX6 PREX1 PRF1 PRKAA1 PRKAB2 PRKACA PRKACB PRKAG1 PRKAG2 PRKCA PRKDC PRLR PROS1 PSEN2 PSENEN PSMB1 PSMB7 PSMB8 PSMC3 PSMD13 PTAFR PTCH1 PTGER4 PTGS2 PTK2 PTK2B PTPA PTPN1 PTPN11 PTPN12 PTPN6 PTPRC PYGM RAB7B RAC1 RAC2 RAC3 RAP1B RAPGEF1 RAPGEF2 RASGRP4 RAX RBX1 RELA RELB RELN RETN RGS7 RHO RIPK3 RNF111 RNF152 ROCK2 RORA RPLP0 RPS27A RPS6KA2 RPS6KB2 S100A12 S100A4 SAA1 SCD SCIN SDC3 SEC24C SEC61B SEH1L SELENOS SEM1 SERPINE1 SERPINF1 SERPING1 SERPINH1 SFRP2 SH2D1A SIGLEC5 SIL1 SIRT1 SKI SKP1 SKP2 SLAMF1 SLC25A10 SLC25A13 SLC2A2 SLC37A4 SMAD2 SMAD3 SMAD4 SMAD6 SMARCC2 SMURF1 SNAI2 SOD1 SORBS1 SOS1 SP1 SP3 SPIB SPOP SPOPL SPP1 SRC SREBF1 SSR2 SSR4 STAT1 STAT3 STAT5A STAT5B STK4 SUFU SUGT1 SYK TBC1D4 TBL1XR1 TBX21 TCF7L1 TCF7L2 TCL1A TEK TGFB1 TGFB1I1 TGFB2 TGFB3 TGFBR1 TGFBR2 THBS1 THBS2 THBS3 TIMP1 TIMP2 TJP1 TJP2 TLN1 TLR1 TLR2 TLR4 TLR6 TLR8 TM6SF2 TNF TNFRSF17 TNFSF10 TNFSF14 TNN TPR TRADD TRAF2 TRAF6 TRAT1 TRIB3 TRRAP TTN TXN TXN2 TXNDC5 TYK2 UBA52 UBE2D2 UBE2N UBE4B UQCRB UQCRFS1 UQCRH VAMP8 VAV1 VCAM1 VEGFA VEGFB VIM WAS WIF1 WWC1 XAF1 XBP1 XIAP YWHAB YWHAE YWHAG YWHAQ ZFYVE16 ZNF683

Column: 5545886.f2.xls-Supplemental_Table_2_Probe_Anno-Unnamed_10
Genes (792): ABCA1 ABCB11 ACAA2 ACACA ACACB ACAD9 ACOX2 ACSL4 ACSM3 ACTA2 ACTR1A ACVRL1 ADA2 ADAM17 ADAM9 ADCY7 ADH1B ADH1C ADH4 ADH6 ADIPOQ ADIPOR1 AIM2 AKR1B10 AKT1 ALAD ALDH3A2 ALDH7A1 ALDH9A1 ALDOB AMOTL1 AMOTL2 ANAPC1 ANAPC10 ANAPC7 ANGPTL4 AP1G1 AP1S1 AP2S1 APC APCS APLP2 APOA1 APOA2 APOA4 APOB APOBEC3A APOC2 APOC3 APOH APP AQP8 ARG1 ARHGAP35 ARHGEF2 ARHGEF6 ARMH3 ARRB1 ATF4 ATF7IP ATG101 ATG2B ATOX1 ATP6V1E1 ATP6V1F ATP6V1G2 ATP7A AXL BANF1 BAX BCAP31 BCL2 BCL2L1 BIRC3 BLK BMP10 BPI BRAF BRPF3 BST2 C1S C3 C3AR1 C4BPA C5 C6 C8A C8B C9 CALM1 CAPN5 CARD9 CASP12 CASP3 CASP4 CASP6 CASP7 CASP8 CAT CBL CCL13 CCL19 CCL2 CCL4 CCL8 CCN2 CCNA2 CCR1 CCR2 CCR4 CCR7 CCS CD14 CD163 CD180 CD19 CD209 CD244 CD34 CD36 CD3D CD3E CD3G CD4 CD44 CD6 CD68 CD84 CD86 CD8A CD8B CDH2 CDH5 CDK4 CDKN1A CDKN2C CDON CEACAM3 CEBPA CETP CFH CFHR1 CFHR4 CFHR5 CFI CFLAR CFTR CHI3L1 CHIT1 CHMP4B CHUK CIITA CKAP4 CNOT10 COL10A1 COL14A1 COL16A1 COL1A1 COL1A2 COL3A1 COL4A1 COL4A2 COL5A1 COL5A3 COL6A3 COL6A5 COL7A1 COX4I2 COX6A1 COX6B1 COX7B COX7C CPA3 CPB2 CPN1 CPT1A CR1 CREB1 CREB3 CREBBP CRK CRKL CRP CSF1R CSF3R CSNK1A1 CSNK1D CSNK1E CSNK1G3 CSNK2A1 CSNK2B CTBP2 CTNNB1 CTNND1 CTSB CTSD CTSL CTSW CUL1 CUL3 CXCL10 CXCL11 CXCL12 CXCL16 CXCL2 CXCL8 CXCL9 CXCR1 CXCR3 CXCR4 CXCR6 CYBB CYCS CYFIP1 CYP1A1 CYP1A2 CYP27A1 CYP2C19 CYP2C8 CYP2C9 CYP2E1 CYP2J2 CYP4A22 CYP7A1 CYP8B1 DAPK1 DAXX DDIT3 DDR2 DEPDC5 DERL1 DERL2 DIAPH1 DLL1 DLL4 DOCK1 DOCK2 DPP4 DUSP7 DUSP8 DYNLL1 E2F4 EEF2K EGFR EGR1 EHMT1 ELN ELOVL6 EOMES EP300 EP400 EPAS1 EPHX2 ERC1 ERN1 ERO1A ERP29 F11R F5 F8 FABP4 FABP5 FADD FAP FAS FASN FBP1 FCAR FCER1A FCER1G FCGR3B FCRL2 FGA FGB FGD2 FGF19 FGF2 FGF21 FGG FGL2 FLG FLI1 FLNB FLT1 FLT4 FMO1 FN1 FNIP2 FOXP3 FPR1 FRS2 FST FURIN FUT7 FZD2 FZD5 GAB1 GAS1 GATA3 GBP4 GBP5 GCNT1 GLI1 GLI2 GLI3 GLP1R GNB4 GNG2 GNLY GNPTAB GOT2 GPC4 GPR65 GPX2 GPX3 GRB10 GREM1 GSK3B GUSB GZMA GZMB GZMH HADH HADHA HAVCR1 HCAR2 HCFC1 HCK HDAC4 HDC HIF1A HIF3A HIKESHI HKDC1 HLA-A HLA-B HLA-DPA1 HLA-DQA1 HLA-DQA2 HLA-DRA HLA-E HLA-F HLA-G HMGCS2 HMOX1 HSBP1 HSD11B1 HSD17B4 HSP90AA1 HSP90AB1 HSPG2 HTRA2 HVCN1 ICAM1 ICOS IDO1 IFI27 IFI35 IFI6 IFNG IFNGR1 IGF1 IGF1R IGFBP5 IHH IKBKB IL10 IL10RA IL11 IL12RB2 IL13 IL17A IL18R1 IL1B IL1R1 IL1RAP IL20RB IL21R IL26 IL27 IL2RA IL2RB IL33 IL4 IL6 IL6ST ILK INPP5D INSR IQGAP1 IRAK3 IRF1 IRF3 IRF4 IRF8 IRS1 ISG15 ISG20 ITCH ITGA1 ITGA4 ITGA5 ITGA9 ITGB1 ITGB3 ITPR2 IVL JAG1 JAG2 JAK1 JAK2 JAK3 JMJD4 JUN KANSL1 KAT6A KDM2A KDM3B KDM5D KDR KIF3A KIR2DL3 KIR3DL1 KLF5 KLKB1 KLRB1 KLRD1 KLRK1 KMT2D KNG1 KRAS LAG3 LAMA3 LAMC1 LAMTOR2 LAMTOR4 LATS1 LATS2 LDLRAP1 LEP LEPR LGALS3 LGALS9C LGMN LILRB2 LIPA LIPC LIPG LORICRIN LOX LOXL1 LOXL2 LOXL4 LPA LPAR5 LPCAT1 LPL LRP1 LRP2 LRP6 LRRC32 LTA LTB LYN MAF MAML1 MAML2 MAML3 MAP1LC3A MAP2K1 MAP3K1 MAPK1 MAPK10 MAPK11 MAPK8 MAPK9 MARCO MASP1 MBTPS2 MC5R MECP2 MEF2A MEFV MET MFAP3 MKI67 MLXIPL MMP1 MMP10 MMP11 MMP12 MMP13 MMP14 MMP16 MMP2 MMP3 MMP7 MMP8 MMP9 MMRN1 MMUT MOB1B MS4A1 MS4A2 MS4A4A MTMR14 MTMR4 MTOR MUC5B MYD88 MYL2 MYLK NCAM1 NCEH1 NCF1 NCF4 NCK2 NCKAP1L NCOA2 NCOR2 NCR1 NCSTN NDUFA1 NDUFB5 NDUFB6 NDUFB8 NDUFC1 NDUFS3 NDUFS5 NEDD8 NF1 NFAM1 NFKB1 NID1 NID2 NKG7 NLRC4 NLRP3 NOL7 NOS1 NOS3 NOTCH1 NOTCH2 NOTCH3 NOTCH4 NPC1 NPHP4 NR1H2 NR1H3 NR1H4 NRIP3 NRP2 NUBP1 NUMB OAS1 OASL OCLN OGT OSBPL5 OSM P2RY13 P3H3 P4HB PANX1 PARP1 PARP4 PC PCCB PCK1 PDE2A PDE3B PDGFB PDGFRB PDHA1 PECAM1 PELI1 PELI2 PGK1 PGM1 PHLPP1 PHYKPL PIDD1 PIK3C3 PIK3CA PIK3CB PIK3R4 PIK3R5 PKHD1 PLCB2 PLCB3 PLCG1 PLCG2 PLG PLIN4 PLPP4 PLTP PNOC PNPLA3 POSTN PPARA PPARD PPARG PPARGC1A PPIA PPM1A PPP2CA PRAP1 PRDX1 PRDX6 PREX1 PRF1 PRKAA1 PRKAB2 PRKACA PRKACB PRKAG1 PRKAG2 PRKCA PRKDC PRLR PROS1 PSEN2 PSENEN PSMB1 PSMB7 PSMB8 PSMC3 PSMD13 PTAFR PTCH1 PTGER4 PTGS2 PTK2 PTK2B PTPA PTPN1 PTPN11 PTPN12 PTPN6 PYGM RAB7B RAC1 RAC2 RAC3 RAP1B RAPGEF1 RAPGEF2 RASGRP4 RAX RBX1 RELA RELB RELN RETN RGS7 RHO RIPK3 RNF111 RNF152 ROCK2 RORA RPLP0 RPS27A RPS6KA2 RPS6KB2 S100A12 S100A4 SAA1 SCD SCIN SDC3 SEC24C SEC61B SEH1L SELENOS SEM1 SERPINE1 SERPINF1 SERPING1 SERPINH1 SFRP2 SH2D1A SIGLEC5 SIL1 SIRT1 SKI SKP1 SKP2 SLAMF1 SLC25A10 SLC25A13 SLC2A2 SLC37A4 SMAD2 SMAD3 SMAD4 SMAD6 SMARCC2 SMURF1 SNAI2 SOD1 SORBS1 SOS1 SP1 SP3 SPIB SPOP SPOPL SPP1 SRC SREBF1 SSR2 SSR4 STAT1 STAT3 STAT5A STAT5B STK4 SUFU SUGT1 SYK TBC1D4 TBL1XR1 TBX21 TCF7L1 TCF7L2 TCL1A TEK TGFB1 TGFB1I1 TGFB2 TGFB3 TGFBR1 TGFBR2 THBS1 THBS2 THBS3 TIMP1 TIMP2 TJP1 TJP2 TLN1 TLR1 TLR2 TLR4 TLR6 TLR8 TM6SF2 TNF TNFRSF17 TNFSF10 TNFSF14 TNN TPR TPSAB1 TRADD TRAF2 TRAF6 TRAT1 TRIB3 TRRAP TTN TXN TXN2 TXNDC5 TYK2 UBA52 UBE2D2 UBE2N UBE4B UQCRB UQCRFS1 UQCRH VAMP8 VAV1 VCAM1 VEGFA VEGFB VIM WAS WIF1 WWC1 XAF1 XBP1 XCL2 XIAP YWHAB YWHAE YWHAG YWHAQ ZFYVE16 ZNF683
